Gene lists read by software from the paper's tables and supplementary files (Rummagene). Names were converted to human gene symbols, whatever the organism studied; row order is not kept.

Genes (31): SFXN5, GLI2, CYP2F1, CGREF1, SLC25A51, COL14A1, EMC1, FHIP1A, TUBA1C, VNN1, ALDOB, EDN3, FBXL18, NCCRP1, PLEKHA4, NUP42, RAB23, PIP5KL1, TNFRSF10D, PYCR3, IL15RA, VIL1, GART, MMS19, GNGT1, BATF, EHD1, STRC, LAMB3, YEATS2, AADAC
Column: 41392_2023_1511_MOESM2_ESM.xlsx-E6b_Regulatory_unit_top_genes-Unnamed_1000
Caption: to various clusters using well-established sets of marker genes (Fig. 3c and Supplementary Data **1**)  Supplementary Data 1

Genes (32): MAP1LC3B2, PLK2, DENND1A, RASGRF2, SMC2, C10orf71, GYG2, MYOM1, SPATA32, CAPN11, PLOD2, FGF22, ZNF616, ZNF534, SHBG, DUT, PDLIM3, CDCA4, PRIM1, ZNF160, H2AC6, ANO8, CLSPN, AMIGO1, ZMYND19, SMAD9, HNRNPA1L2, ACTG2, RMI2, MDGA1, OR51E2, ITGB7
Column: 41392_2023_1511_MOESM2_ESM.xlsx-E6b_Regulatory_unit_top_genes-Unnamed_1001
Caption: to various clusters using well-established sets of marker genes (Fig. 3c and Supplementary Data **1**)  Supplementary Data 1

Genes (39): ZNF589, PCDH17, EED, SMAD7, PAPOLG, TMLHE, CHORDC1, ARHGAP45, FASTKD1, CD40LG, FLT3LG, ZNF71, CREM, LAMP3, RFTN1, ZUP1, G0S2, TRAT1, MAT1A, TEKTIP1, SIRT1, FBXW10, CYSLTR1, ADAM19, SNAI1, SPIB, LGALS2, ZNF568, PHYKPL, UBLCP1, SLC8A3, CD1B, OXCT2, CXCR4, CFAP47, IL7R, STC1, HAUS2, SPOUT1
Column: 41392_2023_1511_MOESM2_ESM.xlsx-E6b_Regulatory_unit_top_genes-Unnamed_1002
Caption: to various clusters using well-established sets of marker genes (Fig. 3c and Supplementary Data **1**)  Supplementary Data 1

Genes (28): RIMS1, ZNF737, PLCH1, SLC45A4, PIGZ, USP51, ZNF391, CDK2AP1, BBS5, ZNF345, PYCR1, FAM3B, TMPRSS5, CMBL, FAT4, CLDN8, ZCCHC18, CTCF, KCTD1, ERVW-1, KIAA1328, WDR81, ZNF608, DNAJC12, CGREF1, FGGY, CDK2AP2, CYB561A3
Column: 41392_2023_1511_MOESM2_ESM.xlsx-E6b_Regulatory_unit_top_genes-Unnamed_1003
Caption: to various clusters using well-established sets of marker genes (Fig. 3c and Supplementary Data **1**)  Supplementary Data 1

Genes (33): CALCOCO1, FMN2, TRIM62, SIRT3, REEP6, GTPBP1, DYRK1B, PYGO2, KLF15, CASP9, C17orf75, KIF1B, SPDYE2, VPS37D, ZNF517, PROS1, SLC23A1, NR2C2AP, PGBD2, KAZN, RBMS2, NDST2, ZBTB49, APH1B, KDM8, FAT2, IQCH, EFCAB7, ZNF135, DACT3, SIAH3, GRAMD1B, NUP62CL
Column: 41392_2023_1511_MOESM2_ESM.xlsx-E6b_Regulatory_unit_top_genes-Unnamed_1004
Caption: to various clusters using well-established sets of marker genes (Fig. 3c and Supplementary Data **1**)  Supplementary Data 1

Genes (35): GCM2, LCOR, ZFYVE19, SOX4, ZNF225, RBP1, DENND6A, HEPH, RHOF, SPRYD4, ORC5, BTN2A2, BLNK, METTL22, AFG2B, RNF220, RALGPS2, SMG7, USP30, NEFM, IFRD1, BOK, ZP3, SP6, CPA4, TLCD1, POU5F1B, SEMA4B, IKBKE, GPR153, APOBEC3H, PDK1, TMPRSS11A, ZNF608, ZDHHC18
Column: 41392_2023_1511_MOESM2_ESM.xlsx-E6b_Regulatory_unit_top_genes-Unnamed_1005
Caption: to various clusters using well-established sets of marker genes (Fig. 3c and Supplementary Data **1**)  Supplementary Data 1

Genes (42): IL5, PLIN5, DMPK, SPRR1A, ATP10D, SLC1A7, LYPD3, CNTN3, EPB41, CYP4X1, RASGRP4, ZNF770, BNIP1, SART3, ZNF117, SYTL4, PAK3, ARL11, FBXL20, GSTM5, SPTBN4, LRGUK, SENP2, KCNA3, SAP30, NXPE3, TCAF2, C21orf91, ZSWIM5, TRIM74, PRICKLE4, ZMYM2, GDPD1, KBTBD6, ZNF69, RSPRY1, ASXL1, SLC25A32, ITIH4, ING4, MDFI, ANKH
Column: 41392_2023_1511_MOESM2_ESM.xlsx-E6b_Regulatory_unit_top_genes-Unnamed_1006
Caption: to various clusters using well-established sets of marker genes (Fig. 3c and Supplementary Data **1**)  Supplementary Data 1

Genes (36): ACE, EXD2, NKAIN2, BICRAL, HIP1, WDR24, SLC35F5, SLC25A28, ZC3H3, ACTG2, CATSPERB, CCBE1, CSE1L, SPOUT1, RNLS, BTN3A3, ZSCAN31, RPUSD4, RORC, KCNJ16, BCOR, ZNF449, C19orf73, LRFN4, SLC23A1, SLC71A1, ZNF662, LAMB2, ZNF777, CNNM2, ZNF512, KRT2, GRM2, HAUS5, CA3, FLT3LG
Column: 41392_2023_1511_MOESM2_ESM.xlsx-E6b_Regulatory_unit_top_genes-Unnamed_1007
Caption: to various clusters using well-established sets of marker genes (Fig. 3c and Supplementary Data **1**)  Supplementary Data 1

Genes (37): DACT2, GJC3, E2F1, PHYHIP, ABCB10, GSX2, TMEM143, PIERCE2, CTSF, P4HA3, EDNRA, NXPE2, CCDC8, ZFYVE28, ATOH8, POLH, NEUROD2, ANO7, MYBPH, INTS13, AKAP5, CDH2, MUC5B, COL7A1, AGER, IRX1, MMP7, USP48, SIMC1, KISS1, ZNF771, WNT7A, PF4V1, SLITRK5, BEX2, KBTBD7, IRX2
Column: 41392_2023_1511_MOESM2_ESM.xlsx-E6b_Regulatory_unit_top_genes-Unnamed_1008
Caption: to various clusters using well-established sets of marker genes (Fig. 3c and Supplementary Data **1**)  Supplementary Data 1

Genes (43): CCDC77, THOC1, ZNF486, SNX16, ZNF675, RRAGB, SMC5, ZBTB14, OXCT1, IGF1R, BUB1, CALCR, MED22, RBAK, NHLRC2, CHORDC1, NRSN2, NPAS1, REEP1, CDKN1A, ERCC6L2, DNAAF2, DCAKD, COL9A2, TBC1D19, DNAJC22, ATIC, SEMA3E, SLC19A3, ZCWPW2, TIRAP, VIRMA, PRDM15, LPIN3, FBXO30, WASHC2C, HYLS1, FAM184B, NPTXR, CLCN6, ERO1B, RSPH10B2, COL21A1
Column: 41392_2023_1511_MOESM2_ESM.xlsx-E6b_Regulatory_unit_top_genes-Unnamed_1009
Caption: to various clusters using well-established sets of marker genes (Fig. 3c and Supplementary Data **1**)  Supplementary Data 1

Genes (37): GATB, FREM2, ITGA10, ZKSCAN4, ANKRD2, CUL9, CLYBL, CBFA2T3, EXOSC2, FST, DCAF4, CDH11, RSAD1, COL6A2, ADGRE3, ZNF626, GMIP, MYBPC3, DNASE1L3, AARSD1, LOXL1, NTF4, SCARA5, GNB5, FZD8, ATG13, KATNA1, PARPBP, LAMA3, COL3A1, TRANK1, TLR8, ISM1, WRN, MAK16, IL34, METTL6
Column: 41392_2023_1511_MOESM2_ESM.xlsx-E6b_Regulatory_unit_top_genes-Unnamed_1010
Caption: to various clusters using well-established sets of marker genes (Fig. 3c and Supplementary Data **1**)  Supplementary Data 1

Genes (42): FLOT1, TMEM161A, DNAJC25, DNAAF5, PTPRE, ZNF804A, IGF1, CD14, ZFP14, SYCP3, TMPRSS11D, ENPP6, RSPO3, FBP1, ZNF486, CCR2, FAM110B, RRAGB, EIF2B3, PPP1R16B, USP35, RNLS, JAM3, TXNDC16, RNF223, CCL18, ZNF181, GNPAT, SLC37A2, OPRL1, LYG2, KIAA1586, RGL3, RSU1, SHOC1, FAM24B, TESC, GPR75-ASB3, ACO1, LSAMP, RTN1, HAUS3
Column: 41392_2023_1511_MOESM2_ESM.xlsx-E6b_Regulatory_unit_top_genes-Unnamed_1011
Caption: to various clusters using well-established sets of marker genes (Fig. 3c and Supplementary Data **1**)  Supplementary Data 1

Genes (38): RBM15, DDX55, AP4E1, ZNF232, DHFR2, RNF213, HP, NUP85, WWP1, CDK20, VPS4A, NNT, ZNF18, DMWD, RFTN1, HMBOX1, NPY, APOD, DHX35, UTP25, PBLD, KBTBD6, FLT3LG, SEC14L2, SLC25A41, C1orf159, WNK3, TRIM6, TADA2B, B3GALT1, FER1L6, MMP10, TTF1, GALNT15, C18orf32, IL15, LY6G6C, PET117
Column: 41392_2023_1511_MOESM2_ESM.xlsx-E6b_Regulatory_unit_top_genes-Unnamed_1012
Caption: to various clusters using well-established sets of marker genes (Fig. 3c and Supplementary Data **1**)  Supplementary Data 1

Genes (31): TSPAN5, COMMD1, NKAIN2, MAPK8IP2, CARF, EXOC6B, SLC35G1, ALDH3B2, PLEKHH3, IGLL1, OSR2, SLC26A7, FRZB, C1QTNF7, APOM, OAS3, ATP6V1B1, FAM149B1, VDR, EFCC1, TRNP1, GTF2A1, CCL18, FCGR2B, CXCL14, CHI3L2, PARD6G, CERS3, C1QTNF3, ZNF320, CCS
Column: 41392_2023_1511_MOESM2_ESM.xlsx-E6b_Regulatory_unit_top_genes-Unnamed_1013
Caption: to various clusters using well-established sets of marker genes (Fig. 3c and Supplementary Data **1**)  Supplementary Data 1

Genes (50): RHOH, PSAP, RAC2, ADCY7, SH2B2, HK3, CYTH4, MAP4K1, LAT2, PRNP, PRF1, OSCAR, GAA, PLXDC2, TRPV2, COLEC12, TGFB1, PLEKHO2, GLB1, MRC1, ZNF385A, LAPTM5, CTSZ, CYBA, GNLY, CTSD, AGAP2, PUS10, TKT, HLA-DRA, LILRB3, BST2, ITGAX, CHD1L, GYPC, SIGLEC1, TGFBI, FMNL1, FLNA, NKG7, ADAMTSL4, PNPLA6, SLC11A1, AIP, GNAI2, FKBP5, APOBR, DSE, PLA2G15, MSN
Column: 41392_2023_1511_MOESM2_ESM.xlsx-E6b_Regulatory_unit_top_genes-Unnamed_1014
Caption: to various clusters using well-established sets of marker genes (Fig. 3c and Supplementary Data **1**)  Supplementary Data 1

Genes (40): ZNF837, ERAL1, BAMBI, SLC16A7, CD300E, SPRING1, ZNF607, IL13RA1, CLN8, KHSRP, SLC9A2, KLHL20, PCIF1, ZNF654, NUP62, FOXO3, M1AP, SLC35F5, DDI2, RELL1, VPS9D1, C10orf88, POU5F1, PPARGC1A, PNPLA7, TMC1, ARHGAP42, USP21, CCL23, HECTD2, KLHL21, CAAP1, ARHGAP21, RORB, MCOLN3, PDE5A, KIR3DL2, L3MBTL1, PIK3C3, POLRMT
Column: 41392_2023_1511_MOESM2_ESM.xlsx-E6b_Regulatory_unit_top_genes-Unnamed_1015
Caption: to various clusters using well-established sets of marker genes (Fig. 3c and Supplementary Data **1**)  Supplementary Data 1

Genes (46): NRIP1, PLEK, AIFM2, NAALADL1, INHBA, PTX3, GPR65, FPR2, UBE2V1, GBP1, PRKACB, NPIPB5, TLR2, ERMARD, SPRED1, CD80, RSAD2, CCL4, IFNGR2, ACTR3, DRAM1, ARHGEF2, IL18, CXCL10, ACSL1, C10orf88, IL15RA, TNIP3, AKT3, RECQL, CELF5, SOD2, IL18BP, EIF1AD, CMKLR1, PTGER4, MICB, NBN, SLC8A1, CCL3, SNX10, MARCKS, STAM, ENO3, ARMH3, SLC11A2
Column: 41392_2023_1511_MOESM2_ESM.xlsx-E6b_Regulatory_unit_top_genes-Unnamed_1016
Caption: to various clusters using well-established sets of marker genes (Fig. 3c and Supplementary Data **1**)  Supplementary Data 1

Genes (41): TBP, INPP5B, YY1AP1, ZNF300, PLPP6, SLC9A4, ABCC5, SRD5A1, OPLAH, NTAQ1, ZNF248, CD9, RIDA, ZNF107, CSKMT, MICA, COL5A3, ACOX3, DBH, KLF10, ATF3, FIP1L1, WDR18, ACTG2, SLC2A12, MYNN, MVD, FMO3, KLF6, SCRN3, AP1M1, COMMD5, WDR4, ART5, RASSF6, GSDMC, PRICKLE3, RPF2, POLG2, GAL3ST4, RIPK3
Column: 41392_2023_1511_MOESM2_ESM.xlsx-E6b_Regulatory_unit_top_genes-Unnamed_1017
Caption: to various clusters using well-established sets of marker genes (Fig. 3c and Supplementary Data **1**)  Supplementary Data 1

Genes (39): STAT4, PDK3, ABCA12, ZBTB41, MACROD2, TMEM101, USP18, DBN1, PRB3, TMIGD2, SRMS, IGSF9, SHC4, TOM1L1, CLCA2, PTGS2, CTTNBP2, ZNF778, PRB1, MELTF, CHRM3, SOX9, LRRK2, STC1, FOXA3, ZNF880, ALOXE3, RFT1, MYO1B, GART, NFKBIB, CDKAL1, VPS13C, ALG6, SFTPD, ZC3H14, SLC2A9, CDH13, NADSYN1
Column: 41392_2023_1511_MOESM2_ESM.xlsx-E6b_Regulatory_unit_top_genes-Unnamed_1018
Caption: to various clusters using well-established sets of marker genes (Fig. 3c and Supplementary Data **1**)  Supplementary Data 1

Genes (40): PDIA5, ACSL6, ZNF860, PCED1A, GPR146, PRR4, TECPR1, CSGALNACT1, GZMA, IL2RB, CHST1, CD7, MYBBP1A, FRMD5, COX4I2, CLU, TAMALIN, ADAMTS9, UBE2S, OXGR1, PTH2R, ATL1, ADAMTS15, CLMP, DAGLB, NAP1L5, GSPT2, IFITM1, DMC1, PAQR5, GPR18, TEAD2, RCL1, GASK1A, PTCH2, BNC2, GRAP, PDGFRB, PRELID2, C11orf21
Column: 41392_2023_1511_MOESM2_ESM.xlsx-E6b_Regulatory_unit_top_genes-Unnamed_1019
Caption: to various clusters using well-established sets of marker genes (Fig. 3c and Supplementary Data **1**)  Supplementary Data 1

Genes (32): CEP112, NECTIN3, RHBDD1, ACSBG1, BOLL, WDR44, DORIP1, PSAT1, CXorf38, ZNF257, RAB27A, APBA2, PEAR1, TMEM92, LEF1, DRD4, TTPAL, METTL18, SUGCT, SFTA2, XKR8, THAP1, NOX4, SLC45A3, MPV17L2, ZNF417, NUP35, KIF26B, CPXM1, GPN2, CCDC163, HMOX2
Column: 41392_2023_1511_MOESM2_ESM.xlsx-E6b_Regulatory_unit_top_genes-Unnamed_1020
Caption: to various clusters using well-established sets of marker genes (Fig. 3c and Supplementary Data **1**)  Supplementary Data 1

Genes (45): SLC39A13, SHBG, SPART, TMF1, AMT, DNAJC10, GCC2, YJEFN3, ZSWIM1, SYCP2, TMEM67, TGDS, TRIM37, CCDC125, FMN1, SIX4, PPP4R3B, CCDC186, ARHGAP18, MORF4L2, GNMT, RB1CC1, KIF2A, NSUN3, ABCA13, LIPT2, TRIM74, CCDC152, PPM1N, CA5B, FICD, CNIH3, PTGES3L, SGMS2, PXYLP1, TAX1BP1, DEFB124, UTRN, CTF1, ZNF473, MUC15, LIMCH1, MARCKS, LMAN1, MTTP
Column: 41392_2023_1511_MOESM2_ESM.xlsx-E6b_Regulatory_unit_top_genes-Unnamed_1021
Caption: to various clusters using well-established sets of marker genes (Fig. 3c and Supplementary Data **1**)  Supplementary Data 1

Genes (35): TMPRSS5, TM9SF1, MYOM1, MTHFSD, ASAP3, ABCA9, GATB, CHKA, BEND7, LRP3, FIRRM, BCL11B, PIGL, NFATC1, PDGFD, ERICH6B, BIN1, TEX22, CNTN3, TFF1, LCN15, ZNF621, VXN, MXD4, KCNA1, FAN1, NCR3LG1, CTU1, ATP6V1E2, POLR1A, ZNF676, SEC14L5, CYFIP2, FAM184A, ZNF347
Column: 41392_2023_1511_MOESM2_ESM.xlsx-E6b_Regulatory_unit_top_genes-Unnamed_1022
Caption: to various clusters using well-established sets of marker genes (Fig. 3c and Supplementary Data **1**)  Supplementary Data 1

Genes (42): S100A8, NDUFA13, VDR, CCS, FAM162A, NDUFA12, TAMM41, PSMB3, KRTCAP2, CISD1, INKA1, HSPB1, MTX1, ABTB3, IRAG2, SRPK1, COMMD1, NDUFA6, CERS3, PTTG2, PARD6G, DAPL1, PSMD7, FABP5, SATB2, TFF1, CASP5, SUGCT, FST, CAPNS2, GSTT1, FAM167B, SNAPC5, PTTG1, PSMB1, ATP5MC3, GJC3, UCHL3, DEGS2, NDUFS3, SPINK5, REG4
Column: 41392_2023_1511_MOESM2_ESM.xlsx-E6b_Regulatory_unit_top_genes-Unnamed_1023
Caption: to various clusters using well-established sets of marker genes (Fig. 3c and Supplementary Data **1**)  Supplementary Data 1

Genes (38): PRDM8, CLCA2, SLC23A2, CD96, EEF2KMT, STOML1, PLEKHA6, HEXIM2, ZNF568, TUBE1, PEBP4, TNK1, ZNF296, SIAE, TSHZ1, NIF3L1, KBTBD4, ZNF212, SERPINB4, RAB33A, NODAL, MRTFA, KIAA1217, GLT1D1, RPS6KL1, SIPA1L2, CCDC71, NECAB1, MYNN, BIVM, CDPF1, CERS5, ZNF707, PDCD1LG2, ARG2, ASPSCR1, ZFTA, ZNF836
Column: 41392_2023_1511_MOESM2_ESM.xlsx-E6b_Regulatory_unit_top_genes-Unnamed_1024
Caption: to various clusters using well-established sets of marker genes (Fig. 3c and Supplementary Data **1**)  Supplementary Data 1

Genes (35): LLGL2, ANKRD16, SUOX, EHHADH, CASP2, CTIF, MBLAC1, TRAPPC2, CARD11, FAM241B, PSTK, TMC7, MAP2K5, ZC3HC1, FAAP100, IYD, DUS3L, NLRP12, EHMT2, CTU2, SIRAL1, GLTPD2, ZNF439, U2AF1L4, TMEM198, ZC3HAV1, CHST3, ZNF404, ZSWIM1, STOML1, KHDRBS3, SMAD7, SIX2, ELAPOR2, TBX1
Column: 41392_2023_1511_MOESM2_ESM.xlsx-E6b_Regulatory_unit_top_genes-Unnamed_1025
Caption: to various clusters using well-established sets of marker genes (Fig. 3c and Supplementary Data **1**)  Supplementary Data 1

Genes (35): TULP3, WDHD1, OR1M1, GPX8, C8orf34, LAYN, CCND2, NSUN7, H2AC17, DNAH2, CFAP61, H1-2, NCR3, SOX13, ARSL, FAM81A, PPP1R9A, GLIPR1L2, MTMR2, CLBA1, CASP9, FSIP1, FMO2, SCN4B, NPAS3, RBM38, TCP11, LRRC73, DYDC1, SERPINB7, TEDDM1, FLRT3, CNNM2, APBB1, HSPA12B
Column: 41392_2023_1511_MOESM2_ESM.xlsx-E6b_Regulatory_unit_top_genes-Unnamed_1026
Caption: to various clusters using well-established sets of marker genes (Fig. 3c and Supplementary Data **1**)  Supplementary Data 1

Genes (47): COL14A1, ZBTB16, FBN1, PLAC9, CTSK, GAPDHS, FAT4, HOXA5, PTGIS, COL1A2, AMHR2, SCN7A, ANGPTL1, GREM2, DCT, TNXB, PODN, COL6A3, ADH1B, ECM2, TIMP3, HTRA3, FCN1, TUT4, ADGRA2, TMEM47, SSC5D, DCN, FEZ1, MFAP5, TMEM200B, A2M, MXRA8, PI16, FBLN2, FBLN1, SCARA5, SVEP1, AEBP1, C1R, ENOX1, LTBP1, EFEMP1, ELN, C1QTNF2, CXCL14, FIBIN
Column: 41392_2023_1511_MOESM2_ESM.xlsx-E6b_Regulatory_unit_top_genes-Unnamed_1027
Caption: to various clusters using well-established sets of marker genes (Fig. 3c and Supplementary Data **1**)  Supplementary Data 1

Genes (46): IGSF21, RTN4IP1, PCED1A, RARRES2, CDH17, RNF38, ANK2, GAPT, ADAMDEC1, LDOC1, SPINK2, NAIP, HSPA6, TMEM61, SYNDIG1, CLCNKA, CEL, CYP3A4, PANK4, GABRB2, ASCL3, P2RY13, REPS1, TELO2, PALB2, MS4A6A, ATP6V1G3, PTGER3, GPC6, STAP1, CFTR, ACTN2, CLCNKB, PPP1R12B, ATP6V1B1, PHOSPHO2, ASCL4, JAM3, PIK3CD, MPEG1, TMEM25, RASSF1, CD72, RNASE6, ADORA3, BSND
Column: 41392_2023_1511_MOESM2_ESM.xlsx-E6b_Regulatory_unit_top_genes-Unnamed_1028
Caption: to various clusters using well-established sets of marker genes (Fig. 3c and Supplementary Data **1**)  Supplementary Data 1

Genes (30): CWF19L2, RITA1, REC8, WDR5B, KLHL15, TECPR2, MPPED1, APOBEC3D, NKX3-1, ZNF441, GPR135, ZNRF3, DNM1L, ROCK2, USP49, NTF3, IGFBP5, ZGRF1, CORIN, NOVA1, SLC41A2, PPFIA3, ZNF35, ARGFX, GPR137C, BMPR1B, TBC1D25, LEF1, SNTG2, MOXD1
Column: 41392_2023_1511_MOESM2_ESM.xlsx-E6b_Regulatory_unit_top_genes-Unnamed_1029
Caption: to various clusters using well-established sets of marker genes (Fig. 3c and Supplementary Data **1**)  Supplementary Data 1

Genes (41): PRIMPOL, LTK, RECQL, WDR27, UCHL5, MED11, GSTT1, PHYHIP, MED24, AIFM3, SRARP, SSUH2, MYBPC3, NPRL3, HSD11B2, HMGCS2, CCDC174, APEX2, PRR11, WIPF3, AAAS, TTLL1, CSTF2T, ATP6V1B1, HABP4, TBKBP1, ZMAT5, FDXACB1, ZNF275, METTL6, PCID2, PRR16, RNF40, GPT, XXYLT1, NEK3, PCED1A, COX7A1, CHAD, RTN4RL2, RGCC
Column: 41392_2023_1511_MOESM2_ESM.xlsx-E6b_Regulatory_unit_top_genes-Unnamed_1030
Caption: to various clusters using well-established sets of marker genes (Fig. 3c and Supplementary Data **1**)  Supplementary Data 1

Genes (44): EXO1, CDC7, SVOPL, DHCR7, STARD5, ANKRD2, MACROD1, UCKL1, WNT10A, MCM3, SLC33A2, DCP1B, LIG1, CENPN, SHMT2, HMGCS2, SMPDL3B, AHCY, TMEM86B, CDS2, PSAT1, CLSPN, SHC4, CDCA4, MSH2, GPN3, MYO3A, RDM1, OXCT1, MSH6, RFC5, CDH13, ZW10, TUBG2, GEMIN4, ENO2, RACGAP1, TMEM52, TOE1, METTL3, EDARADD, LPAR2, DDIAS, PANX1
Column: 41392_2023_1511_MOESM2_ESM.xlsx-E6b_Regulatory_unit_top_genes-Unnamed_1031
Caption: to various clusters using well-established sets of marker genes (Fig. 3c and Supplementary Data **1**)  Supplementary Data 1

Genes (38): PRKAB2, GRM5, SPNS3, SCN11A, CES4A, ANGPTL5, ZMYM1, FRMPD2, HSD17B13, PTCD1, ITGA9, MOBP, DALRD3, TM9SF1, COXFA4L2, MCM9, XPNPEP3, ZNF749, ANKMY2, FAM86B1, ABHD6, RGS5, MATCAP2, MAGI2, PHC1, COX4I2, SLC6A16, PGF, ZNF462, TIPARP, TENT5A, MSH3, BCAS3, C16orf54, SCGB3A2, FLNC, COL5A1, AK7
Column: 41392_2023_1511_MOESM2_ESM.xlsx-E6b_Regulatory_unit_top_genes-Unnamed_1032
Caption: to various clusters using well-established sets of marker genes (Fig. 3c and Supplementary Data **1**)  Supplementary Data 1

Genes (34): FBXL14, ZNF773, ARHGAP26, FAM184A, STEEP1, EME2, FZD8, SEMA6A, BCAT1, DGKD, GRPEL2, NDUFAF5, SCN4B, NOTCH4, FLT4, PARM1, VTA1, TBC1D20, ATAT1, CLEC1A, UBAP1, NOMO3, STRIP1, ENPP1, TNFAIP2, RGL1, OSMR, SPRY4, COXFA4L3, WNT5B, RCOR2, ATXN7L3, AFAP1L1, SLC22A5
Column: 41392_2023_1511_MOESM2_ESM.xlsx-E6b_Regulatory_unit_top_genes-Unnamed_1033
Caption: to various clusters using well-established sets of marker genes (Fig. 3c and Supplementary Data **1**)  Supplementary Data 1

Genes (35): SP4, MYH11, LDB3, NLRP8, ORC3, PRRT1, PCDH20, HEY1, PSCA, ZNF286A, USP45, GTPBP8, PENK, FICD, STEAP1, WDR4, DLX5, ZNF205, RSAD1, XXYLT1, SPTLC1, ZNF573, FAM20A, ZNF605, SPSB2, GNPDA2, KANSL2, BPNT1, IPO5, FGD3, GLTPD2, PDGFRL, CRYL1, TGDS, ANXA4
Column: 41392_2023_1511_MOESM2_ESM.xlsx-E6b_Regulatory_unit_top_genes-Unnamed_1034
Caption: to various clusters using well-established sets of marker genes (Fig. 3c and Supplementary Data **1**)  Supplementary Data 1

Genes (41): FFAR2, SLAMF7, ELMO1, GGA2, C8B, LRP1, SPDYE2, DENND4C, ASB9, GM2A, SIRT1, CARS2, SCD, MME, ITPR1, PLA2G15, NUPR1, ZNF589, GPR155, CD163L1, ALPK3, SMAD7, FTCDNL1, KLHDC8B, LIN37, GNS, MICAL1, TMEM86A, OPLAH, DLEU7, CD22, SLC47A1, TMEM170B, CASP14, CTSD, MDP1, TRPV2, DOCK11, AOC3, PNPLA6, ZNF426
Column: 41392_2023_1511_MOESM2_ESM.xlsx-E6b_Regulatory_unit_top_genes-Unnamed_1035
Caption: to various clusters using well-established sets of marker genes (Fig. 3c and Supplementary Data **1**)  Supplementary Data 1

Genes (41): XKRX, CRX, TTI2, MBD3, SLC6A12, HLA-DOB, KAT2A, MST1R, PPP6R1, FUT4, OXT, CLIP2, SLC49A4, ZIK1, ZNF333, ZKSCAN8, TLCD3B, RRM2B, BOLA2B, RAB11FIP3, GASK1A, SERPINE1, SERGEF, GZF1, LATS2, VIPR1, ECEL1, PLXDC1, WDR12, AIRIM, SHQ1, INPP5D, PNPO, S100B, COL5A2, OTULIN, E4F1, SLC22A15, TAC3, LSMEM1, KLC2
Column: 41392_2023_1511_MOESM2_ESM.xlsx-E6b_Regulatory_unit_top_genes-Unnamed_1036
Caption: to various clusters using well-established sets of marker genes (Fig. 3c and Supplementary Data **1**)  Supplementary Data 1

Genes (43): ICAM2, CX3CR1, PTPRR, ROBO3, TLR10, CD1D, PTGS1, FCER1A, ETV5, ENPP2, EYA3, DEPP1, ARL6IP5, CLEC10A, PLD4, CST3, FOLR2, TMCC3, GUCY2C, F8, TREX2, NEK9, P2RY13, IFIT1, SUPT4H1, MMRN2, SRPX, PIK3R6, CALHM6, RASIP1, IL15RA, MS4A6A, S100Z, USHBP1, FIGLA, DKK2, HLX, ACVRL1, VASH1, PREX1, CLEC4F, HIF3A, NPFFR1
Column: 41392_2023_1511_MOESM2_ESM.xlsx-E6b_Regulatory_unit_top_genes-Unnamed_1037
Caption: to various clusters using well-established sets of marker genes (Fig. 3c and Supplementary Data **1**)  Supplementary Data 1

Genes (44): KRT1, LAT, TMEM255B, NBPF8, KIT, RAMP2, SAMSN1, SLC18A2, LTC4S, FLRT2, SULT1A4, TIE1, KCNMB1, MS4A2, HPGDS, SOX17, MFNG, HDC, NSMCE1, TPSAB1, CALHM2, CDO1, VAPB, ARHGEF6, ADAMTS6, C1QTNF9, FAM167B, TPSD1, CPA3, CXCL12, PARVB, P2RX1, CPXM2, SYT15, PDE10A, SVOPL, TAL1, GRAP2, RHEX, GATA2, TBC1D15, CNRIP1, PNLDC1, ACSL4
Column: 41392_2023_1511_MOESM2_ESM.xlsx-E6b_Regulatory_unit_top_genes-Unnamed_1038
Caption: to various clusters using well-established sets of marker genes (Fig. 3c and Supplementary Data **1**)  Supplementary Data 1

Genes (41): GZF1, SHISAL1, PAQR3, RPS17, ELP6, JPH4, ACOT2, ONECUT2, IL22RA1, ELAVL4, NBEAL1, CD96, PNPLA1, SCGN, SGIP1, CADM2, APLP1, NACA2, NAXE, PHGR1, NMNAT1, ASCL1, TIPIN, TMEM14A, ADCYAP1, HPDL, SCG5, BEX1, NEGR1, DNAJC12, HOXB2, ENAM, SH3BGR, HLA-A, PPM1D, SETMAR, NDUFAF7, CALCA, RAB30, CACNA2D1, QPCT
Column: 41392_2023_1511_MOESM2_ESM.xlsx-E6b_Regulatory_unit_top_genes-Unnamed_1039
Caption: to various clusters using well-established sets of marker genes (Fig. 3c and Supplementary Data **1**)  Supplementary Data 1

Genes (36): CCR2, EDEM3, INPP4A, FMO5, PAFAH2, SNRNP27, LIF, PSTPIP1, LILRA4, PLD4, SELL, ARID3A, PRKCB, SLA2, MUC2, CXCR3, CUX2, PTCRA, RAP1GAP2, CSF3, RUBCNL, CCDC50, IRF8, TNFAIP3, NOTCH4, ACE2, GAPT, ASIP, RNASE6, ADGRG5, ANKRD44, PNOC, HS3ST3B1, IRF7, MMP11, ITM2C
Column: 41392_2023_1511_MOESM2_ESM.xlsx-E6b_Regulatory_unit_top_genes-Unnamed_1040
Caption: to various clusters using well-established sets of marker genes (Fig. 3c and Supplementary Data **1**)  Supplementary Data 1

Genes (47): ST6GALNAC3, GSDME, GJB5, TFAP4, CLSPN, KCTD17, MARVELD1, TPRG1, GPC4, SLC25A17, MPHOSPH9, ABHD3, E2F3, HAUS4, SUV39H2, DMC1, PXMP2, ZNF780B, ROM1, MCM4, BRCA1, ERMARD, LOXL1, GART, TXNRD3, FANCD2, UTP14A, NTAQ1, FAM111A, KIF15, AXDND1, RAD54L, MORC4, DLGAP5, ADCY5, CDC6, PCNA, ZFR2, ARHGEF25, BRIP1, RMI2, SMO, MCM5, MCM3, TERF2, CCNE2, CENPH
Column: 41392_2023_1511_MOESM2_ESM.xlsx-E6b_Regulatory_unit_top_genes-Unnamed_1041
Caption: to various clusters using well-established sets of marker genes (Fig. 3c and Supplementary Data **1**)  Supplementary Data 1

Genes (37): CLIP2, SUV39H1, INPP1, CRAMP1, MISO1, ARMH1, LRRC47, SUFU, PPM1D, FOXN2, PACSIN3, DHX34, PDE9A, HNF1B, HERC5, HIVEP2, SLC25A17, POLG2, FANCA, FBLN5, TMEM71, PROCR, ZSCAN30, RBM20, TRIM4, ELK1, ZFY, NPPA, ZNF805, LATS2, FAM168A, TCF19, DCDC2, FAM149B1, KCTD2, RYR2, GGCX
Column: 41392_2023_1511_MOESM2_ESM.xlsx-E6b_Regulatory_unit_top_genes-Unnamed_1042
Caption: to various clusters using well-established sets of marker genes (Fig. 3c and Supplementary Data **1**)  Supplementary Data 1

Genes (41): PARD3B, COL24A1, PDCD1LG2, SIGLEC10, HNRNPH1, DNASE2B, ALAS1, DTNBP1, IGF1, WNT3A, RNF2, STAC3, COL3A1, SFMBT2, COL12A1, TNXB, SOBP, CXXC4, ZNF540, FBXO6, KRT4, DDO, L1TD1, ATL2, RNASE6, COL1A1, KCNJ2, CYP2A13, DISC1, PDCL, TUBA3D, CD248, KLHDC7A, PAK3, MSR1, CTNNB1, FN1, TDRP, MBTD1, NRL, SURF6
Column: 41392_2023_1511_MOESM2_ESM.xlsx-E6b_Regulatory_unit_top_genes-Unnamed_1043
Caption: to various clusters using well-established sets of marker genes (Fig. 3c and Supplementary Data **1**)  Supplementary Data 1

Genes (48): NSDHL, BTG3, HELLS, HES6, SFMBT1, PTGES3, GGH, BRCA2, H2AZ1, C8orf48, USP13, CCNO, CEP78, POLH, GEN1, RANBP1, SAYSD1, RTTN, HYLS1, PCNT, PLK4, RFC2, POGLUT3, CEP41, TEX30, SASS6, RFC4, PLEKHO1, YWHAH, OBI1, RRM2, EZH2, ITGA4, CENPU, E2F7, SHCBP1, COX20, HMGN2, TCF19, CCDC15, CEP295, CEP152, ZBTB21, C8orf33, FANCI, CRLF3, DEUP1, TMEM106C
Column: 41392_2023_1511_MOESM2_ESM.xlsx-E6b_Regulatory_unit_top_genes-Unnamed_1044
Caption: to various clusters using well-established sets of marker genes (Fig. 3c and Supplementary Data **1**)  Supplementary Data 1

Genes (34): FAM25A, MBLAC2, H3-5, GCM1, ATG9B, PATL1, RBM7, POLR2D, ELAVL4, LY9, ZNF668, NOSTRIN, USP18, MCIDAS, UBE3D, TNFRSF19, ZNF473, VNN2, SNX18, TMEM201, SFTA2, TBPL1, MEI1, ITGB7, CEP128, BCS1L, CLCF1, BEST3, RC3H1, WIF1, CD27, ERAP1, SPICE1, TM7SF3
Column: 41392_2023_1511_MOESM2_ESM.xlsx-E6b_Regulatory_unit_top_genes-Unnamed_1045
Caption: to various clusters using well-established sets of marker genes (Fig. 3c and Supplementary Data **1**)  Supplementary Data 1

Genes (44): RNF122, PDCD1, CD160, KLRB1, FYN, NCR3, CD6, IFI30, TOX2, RMND1, BCL11B, SIRPG, PIM2, KLRC2, GPR171, TRMT10B, RGL4, POU2F2, ADA, PLPP1, CCDC167, PTPN7, CA10, IL26, PLPPR3, CASTOR1, RASGRP3, CXCR6, CCK, TMIGD2, TOX, GZMH, CISH, CD3D, ACAP1, DEPP1, DENND1C, MYO18B, MS4A1, BLK, RHOH, CD8B, LYSMD1, PTPRCAP
Column: 41392_2023_1511_MOESM2_ESM.xlsx-E6b_Regulatory_unit_top_genes-Unnamed_1046
Caption: to various clusters using well-established sets of marker genes (Fig. 3c and Supplementary Data **1**)  Supplementary Data 1

Genes (37): ZNF764, SNX20, HYCC1, KCNAB2, DOCK10, SIM1, PTX3, HMGN4, SLITRK4, C5AR2, DSE, ZMYM6, MSS51, DUSP6, ZNF671, HSPA6, PRCD, AOC3, APBA1, CD22, RAB11FIP2, NR4A3, TSC22D2, ZNF665, MARVELD1, CDK17, FGF11, CXCR2, DNAJC5B, ZNF736, SEC16B, MFHAS1, C2, SLC2A3, GAB2, GNB4, ARRDC4
Column: 41392_2023_1511_MOESM2_ESM.xlsx-E6b_Regulatory_unit_top_genes-Unnamed_1047
Caption: to various clusters using well-established sets of marker genes (Fig. 3c and Supplementary Data **1**)  Supplementary Data 1

Genes (39): WWC3, SCAI, ZC3HAV1, DNMBP, NIPA1, ITGA9, ABTB3, HAUS3, ADAMTS17, SSUH2, WFS1, FKBP1B, EPB41, EFNA3, GIN1, MTCL2, CYP4F11, CYP46A1, CACNA1D, TBCK, OGT, POU5F1B, ACVR2B, ZNF776, MDN1, NOC2L, GTPBP2, TMEM43, OBSCN, PTPN7, KLRG1, MAP3K21, TZMP1, ATP1A2, ANKZF1, TAB1, ZNF783, ZNF284, FBXL7
Column: 41392_2023_1511_MOESM2_ESM.xlsx-E6b_Regulatory_unit_top_genes-Unnamed_1048
Caption: to various clusters using well-established sets of marker genes (Fig. 3c and Supplementary Data **1**)  Supplementary Data 1

Genes (42): SIRPD, TNNI2, C2orf92, CHRNA3, SLC35E3, INAFM2, OTOA, VSIG8, HOXB7, LIX1L, RIC8B, NEUROD1, FOXN2, PPIP5K2, UTP15, HSPA12A, USP6, OTUD6B, SLC16A6, ZNF555, ALPK3, HRH1, DMC1, COLEC12, CHST14, ZNF646, IRAG2, DTNBP1, PNO1, BMX, PDCD1LG2, OPN3, PLXNA3, SPINK6, ATP11C, C8B, PIK3CG, CAPN3, MOB1B, KCNJ5, PLEKHG4B, UNC13D
Column: 41392_2023_1511_MOESM2_ESM.xlsx-E6b_Regulatory_unit_top_genes-Unnamed_1049
Caption: to various clusters using well-established sets of marker genes (Fig. 3c and Supplementary Data **1**)  Supplementary Data 1

Genes (47): PLEKHG4B, PLEKHG3, H2BC26, H1-2, NCOR2, TENT5B, ARL4C, BPGM, PCID2, FOXO4, HDAC5, TMEM40, DAGLB, TMPRSS11E, NR1D1, FOSL1, NUAK2, CITED2, KRT13, IL2RG, ZNF628, ABCB1, FAM25A, TMPRSS11B, SGTA, TMPRSS2, MUC21, APC, HIF3A, GPRC5A, CTC1, ECM1, SPSB3, PDE1A, ARHGAP4, FBXO32, LPIN1, RAB9A, AVPI1, CARD10, RNASE7, ZNF117, DUSP14, SERPINB9, MED15, FCER1A, IL23A
Column: 41392_2023_1511_MOESM2_ESM.xlsx-E6b_Regulatory_unit_top_genes-Unnamed_1050
Caption: to various clusters using well-established sets of marker genes (Fig. 3c and Supplementary Data **1**)  Supplementary Data 1

Genes (39): TMEM267, SMAD9, VPS37D, PPP1R14D, HOXB2, CLDN22, KLHL23, SLC12A2, GJC3, FKBP11, NPDC1, SLC35F2, KDELR3, AZGP1, HLA-G, MUC5B, MANSC1, PGLYRP2, VWA5B2, FGGY, CREB3L4, SERGEF, NKX3-1, SCN2B, C19orf18, HMGCS2, F5, PNMT, PRDX4, CHRM1, CFB, LRFN3, ADCY1, NXPE2, ENTPD8, CBR3, NPPC, NKX2-1, BNIP3
Column: 41392_2023_1511_MOESM2_ESM.xlsx-E6b_Regulatory_unit_top_genes-Unnamed_1051
Caption: to various clusters using well-established sets of marker genes (Fig. 3c and Supplementary Data **1**)  Supplementary Data 1

Genes (31): OSR1, VPREB3, PDCD11, STPG2, SIRT3, MIPOL1, PI4K2B, GRAMD1B, CPPED1, TTC27, TRERF1, LDB3, GUCY1A1, TADA2A, SHANK2, EGF, CD5, PDPR, ANO7, TK2, RBMS2, KLHL31, GPR63, ARHGEF26, C9orf72, KLB, PPARGC1B, CNST, LDLRAD3, PPP1R12C, TBKBP1
Column: 41392_2023_1511_MOESM2_ESM.xlsx-E6b_Regulatory_unit_top_genes-Unnamed_1052
Caption: to various clusters using well-established sets of marker genes (Fig. 3c and Supplementary Data **1**)  Supplementary Data 1

Genes (35): WNT5A, CSF3, UBAP1, UQCC6, FOXE1, ZNF263, MYRF, ELP2, TEKTIP1, CRYBG2, CDKN2AIP, LGALS7, ADGRL1, PLPP1, CHML, TRPM3, FUBP3, SNX11, TGIF2, OTULIN, PPP1R1C, CLIP2, NPIPA7, JMY, SERHL2, DUS3L, CYP2A6, TAC3, SYNE4, MBLAC1, ZNF683, CCK, PPP1CC, SAMD4A, PIGZ
Column: 41392_2023_1511_MOESM2_ESM.xlsx-E6b_Regulatory_unit_top_genes-Unnamed_1053
Caption: to various clusters using well-established sets of marker genes (Fig. 3c and Supplementary Data **1**)  Supplementary Data 1

Genes (45): OSGIN2, FCHO1, LSM10, ITGB1BP1, ARMH3, KLF8, SLC22A15, BRI3, ARMCX6, FLVCR2, OST4, ANKRD40, TMEM230, ALKBH1, LAMTOR1, TMSB4X, SLC24A4, NICOL1, DUSP3, ADAP2, SLC43A3, NPC1, HIF1A, ITGB8, FTL, TDP2, SH3BGRL3, NOP10, MAF1, WDR91, MAPKAPK3, ELMO2, IMPDH1, APOBEC3C, SMIM29, PHACTR1, IL16, NRBF2, FNDC3B, ATP5F1E, METTL8, TPST2, SIRPB2, CENPV, DNASE2B
Column: 41392_2023_1511_MOESM2_ESM.xlsx-E6b_Regulatory_unit_top_genes-Unnamed_1054
Caption: to various clusters using well-established sets of marker genes (Fig. 3c and Supplementary Data **1**)  Supplementary Data 1

Genes (32): SETBP1, WNK4, ZFP3, LMLN, F8, IFNG, BANK1, ZNF707, ARHGAP9, WNT4, C9orf85, ZBTB26, ANKRD44, WDR27, CLDN8, WIPF3, NAPB, PDE6D, ADAT1, GRPR, RCSD1, FAM171A1, TRMU, ELN, NGEF, TNFRSF25, SOX5, RGMB, FDCSP, PRICKLE2, LIMD2, ARHGEF33
Column: 41392_2023_1511_MOESM2_ESM.xlsx-E6b_Regulatory_unit_top_genes-Unnamed_1055
Caption: to various clusters using well-established sets of marker genes (Fig. 3c and Supplementary Data **1**)  Supplementary Data 1

Paper: PMC10256976 (part 20 of 42)
